Paper: PMC9790124
Source: Rummagene, which extracts columns of genes from supplementary tables. Genes are given as human symbols even where the study used another organism, and not in the table's order.

Column: 13578_2022_937_MOESM2_ESM.xlsx-Sheet1-Gene_ID
Caption: third-generation sequencing using Oxford Nanopore technology to detect RNA N6-methyladenosine modifications in endogenous transcripts [**2**]  Additional file 2. Table S2. Direct RNA-seq
Genes (1416): RAB7A CDK18 DHTKD1 HTR7 PPP2R5A CDK16 ABCB6 GBF1 PDLIM2 IFRD2 FPGS FBLN1 ASPHD1 IRF2BP1 RRM2 DNASE2 MSLN UQCRC2 AARSD1 ZNF622 WBP1 EIF4A2 SEC14L2 FAM234A NAPA CHORDC1 LMO1 MPV17L2 OSBPL10 MLX PNN ZNF358 NREP CASP4 MTURN FIP1L1 C1QTNF6 DLGAP4 FRG1 NOP16 MTRES1 RRP1 AP2B1 IER5L HUWE1 MAP1A CBX5 MUL1 FOXC1 TRPC4AP ULK1 TULP3 BCL2L1 RRS1 SCAMP4 PLK2 RPS3 GALE SOX13 SERPINE2 KLF10 BAHD1 SLC61A1 TXNDC5 AURKAIP1 CDPF1 WDR13 KIAA1586 ZBED8 MGAT5 MYADM CARD10 DNTTIP2 SERPINB1 HSPA4 QSOX1 THG1L PTGR1 EIF3B SORD ELK1 TAPBP ZNF44 CCND3 DEF8 CLU SPSB3 PITRM1 TNFAIP1 MRPL58 YJU2 CDR2L NOTCH3 ISOC2 HSP90AB1 CCDC120 PCBD2 RAB27B PMPCA ZNF385A PTMS PLEKHA2 GFM1 MVD PWWP2B CWC15 ZBTB1 PINX1 AJM1 TRIR RP9 NONO CXCR5 ABL1 HDLBP SPA17 ATP2A2 ZKSCAN4 ANAPC1 NDUFB10 LRFN3 RTL8C XPO6 MED25 SLC9A1 CNN2 ACTR1B QARS1 GAGE12H FAM89B CCDC71 SELENON ACTN4 NUCB1 SAP30BP SEMA4B CDCA4 RRP12 CLSTN1 FADS3 SLX1A NEDD8 CAMKK1 ANKHD1-EIF4EBP3 MRPL1 PDHB GTF3C5 WIPI2 LDHB GPS2 TPP1 MYOF SHISA3 ENG FNDC10 MRPL54 UBR7 PPP1R12C COMMD4 CLEC2B NUP188 POLR2D ZNF207 CS ZNF503 PSMB7 PRDM5 KIF20A SLC39A1 USP2 TONSL VHL DBNL CDK9 TPM4 QTRT1 ANAPC11 ZNF823 ABHD17A URGCP-MRPS24 KPNA2 PABPC4 RNF113A NSMCE4A PAPSS1 NBR1 PIR EFTUD2 KDM6B ADAMTS15 MPP3 OLR1 NFKB2 PTPN23 ADAMTSL4 EXOSC2 HACD2 EPN1 ABHD5 ZNF181 NUDT19 UBE2N GAGE12F PSMD2 CASC3 SLC41A3 BCKDK CCDC88B COPS9 SGMS2 GADD45A AURKB EIF4A1 SLC18A2 ITM2B GPN3 PIGQ MAPK4 YRDC PRAG1 INF2 MPZL1 B4GALT4 LUC7L3 G6PD BCR PORCN PTPN6 ATL3 NPR1 FGFRL1 DIRAS1 GSTA4 ANXA11 MCTS2 MRPS23 UGGT2 SLC17A9 PRRC2A SIK1 LRP3 WDR5 OPHN1 GSTM1 DNAJC2 DVL1 ATXN7L3B NINJ2 PACSIN3 RPLP0 PHKG2 PSMD13 STX10 BUB1 ABCE1 SRXN1 CRAT SUSD2 SERTAD1 SDSL ELOVL5 UBD GKAP1 LPAR5 SPNS1 SOCS2 PIERCE1 ELMOD3 AKT2 RUSF1 POLR2F OFD1 NOP53 EIF3CL NDUFV1 GDI1 TAX1BP1 GRAMD4 C11orf98 SNRPD2 ATF4 ZDHHC11 CDC42 E4F1 LRRK1 CSNK1G2 TMSB10 SRFBP1 VPS26B SSB ARL8A ZNF260 GALM MND1 UNC13D NUCLEOLIN RRP7A IRF2BP2 SAC3D1 RAB20 APMAP ANO7 H4C15 FOXK1 NACC1 CDKAL1 DNM2 AGRN TGIF2-RAB5IF CKAP4 PGGHG TMEM143 PGM1 KDM6A APLP2 SPON2 IFT27 TGFB1I1 COPS7A ARGLU1 TTC32 AGO1 GRK2 RPS19BP1 RPUSD3 RAB5B ACO2 SH2D3C MICALL2 SLC6A6 NOTUM SHMT1 LYAR OLFML2A PPIL1 MZT2B NRM NBDY FHL1 SLC41A2 RARS2 IGBP1 GALK1 H2BC5 PPP4R3A PSMC3IP PCCA ZNF658 KIF26A UPF3B LTBP4 ZNF302 RHPN2 CUL4A SIRT6 DUSP14 SDC1 NCKAP5L TPM2 NUPR1 SNRNP200 MCC ADGRE2 MYO1E GSTM4 EBPL OLFM2 POM121 TSSC4 CDKN1A SNRK ATXN2 TNPO1 ISG15 SNF8 STAT3 SRP72 BRMS1 TUBB MYO1C VPS33B TSKU ZNF211 GLB1 MYC RPS25 UQCR10 CREBRF ACTMAP CUEDC2 RBM17 AGPAT1 CD9 FUS FMC1 SMYD5 PKN1 ATG3 HNRNPH3 CRABP2 DPH7 CCN5 HCN2 TOMM6 CPED1 PTGES3L-AARSD1 EPHA2 GTPBP4 JUP HPDL ENSA TBXA2R GAGE12C RPS6KA4 CLIP2 CETN3 KIF22 MBD6 RRN3 TMEM234 FBLN2 CHCHD7 CDK5RAP3 CDC42EP2 MTFR1 LDLRAD2 ATXN7L1 WBP2 CCDC92 AKT1S1 EIF5AL1 BFSP1 COPRS NSF MRPL9 SEC13 FLOT2 ZDHHC9 MLXIPL CTDSP2 H2AZ2 MAP1S SUPT5H PAK4 AKIP1 APEX2 HMOX2 UBIAD1 SCO1 TMCO1 SAMD1 HEBP1 PAXX TCF25 FAM193A STK36 MAPKAPK2 CEACAM7 SPAG16 CHST2 SLCO3A1 ACADSB CNOT3 RPS19 TRIM47 MGRN1 GET4 NTHL1 DPY19L3 PIEZO1 S100A13 CD164 SERINC5 TXNDC15 AGBL5 INPPL1 TIMM8B ACTA2 TRIM52 P3H2 GDPD5 WDR4 RABIF EME2 AP3S2 PTOV1 UVSSA FASN SH3BGRL GTF3C2 ZC3H8 HOMER3 RAB11B TYW5 LLGL1 PA2G4 EWSR1 PRCC RAB3A GUK1 MAP4K2 CNFN LDOC1 PTGS1 FAM50A UTP14A ITPK1 FBXW9 FOS CDKN1C RCN2 NMNAT3 GALNS RTN4RL2 AK2 RHOF ZSWIM8 ANKRD29 SAR1A JAK3 LOC102724159 GLMP LRRC1 GLUL CAPN2 USP39 ALPP NXPH4 KIF16B RPL7 SUMO1 RPS14 CHAF1B SGTB XRCC5 DAP3 PLEC RPL24 MRGBP RPS20 LIX1L UBE2H PIP5K1C NUDT5 TOR4A ANGEL1 CSPP1 ALYREF LGALS3BP PPP1R21 GTF3C1 WDFY2 RFC3 NOL12 CIRSR FLNA NCSTN ALDH18A1 SIAH2 RAN ALKBH8 CHTF8 HYOU1 GIN1 ZNF84 POR FANCG PHLDA2 FDPS CLIC2 TSC22D4 TMEM161A RPL36AL GPC1 B4GALT5 ADGRE5 KPNA3 VCP MANEAL PDCD5 HSPE1 FBXL6 RNPS1 AKAP12 ANKRD13D TMEM179B MCM5 GSK3A NDC80 TAP1 PXN CARD19 MRPL49 C6orf136 FANCE ALDH16A1 MYL6 ST13 CDC42EP4 SLC2A1 HECTD3 NFKBID MAIP1 CFL1 IK IRF1 LOC122455342 ALDH3A1 ITGA2 SMAD3 TRIM27 RHBDL1 PLA2G6 LGR6 NKD2 VPS35 CDCA3 UQCC2 GEMIN4 DDX28 ACSS2 ZFP36L1 CIDEC DNTTIP1 CHLSN DDIT3 CAPN1 SULT1A1 VPS52 TMPRSS9 FADS1 COG7 PIK3R2 MAGOH STARD7 RRAS FOXM1 KIF18B PIP5K1A C19orf53 RTN2 ANKRD13B TXNL4A RWDD2B MAN1A1 BHLHE40 GRSF1 COQ4 COQ9 CSTF1 TIMM10 LRP1 TEAD4 PAK1IP1 CTSD NDUFS7 SUPV3L1 LRIG1 S100A10 NME4 MFAP2 COL1A1 GANAB NKAP UHRF1 TOX3 RNF40 RAC3 CFAP298 PKN3 DRAP1 MFN2 CLIC1 SLITRK5 RAB1B RASSF1 TIMM21 CORO7-PAM16 THOC1 SLC27A4 DNAJC7 YWHAG ZSWIM3 BZW2 HNRNPC ERI3 CALU F8A3 LGR4 INAFM1 SLC2A4RG ATP13A2 NEURL2 MRPL23 SLPI CMSS1 RPL36A-HNRNPH2 ZNF580 MED14 SLC3A2 SRSF1 REPIN1 SAE1 GXYLT2 SLC9A3 IP6K1 MRPL33 POMGNT1 NCAPD3 WASHC1 IL2RG TRIP12 SLC67A1 VTA1 TMEM205 ZSWIM4 SECISBP2 ZDHHC7 THRB HSPG2 NDUFAF8 SLC33A2 RBM18 FAM91A1 CRB1 LIMD1 METRN USP9X RNF126 PCIF1 GALNT1 RSRP1 EFHD2 GALNT2 SH2D6 COQ2 LOC102723553 TRIM5 CMPK1 PLD2 MTHFD2 FIBP ITGA5 AHNAK2 MRPS9 SLC38A10 PSMG3 PAPLN CD2BP2 USE1 WDR59 PAF1 METTL26 PAICS RFX5 PEF1 ATP5ME SHMT2 ZMPSTE24 SENP3 SHC1 FDX2 RPL35 RABEP1 ACY1 XBP1 FOXN1 NPHP4 CNTFR TOM1L1 ANK3 ATP1A1 PXDC1 TTYH3 KCTD5 GRAMD2B MAN1B1 PWP2 NOTCH2NLA RAB26 SF3A2 C3orf38 GID4 CTNND1 PTPN21 ARAF GSK3B LONP1 NOP56 YTHDF1 HPRT1 NR4A1 TRMT61A AGTRAP TMEM120B DCTN5 EIF5A ZFP36L2 ATXN2L KPNA1 KDM7A DDA1 SLC25A39 KRABD5 CSNK2B TIMP2 NOMO3 SLC10A3 DYSF BAG1 PSMC3 ESS2 ZNF688 LRRC26 ZFP82 HNRNPA0 CCT7 OSGEP TXN2 FIS1 PSTK KIN MAOB MUC3A GNPAT POLA2 RMI2 TBC1D2 VCF1 SGK1 PLK1 INPP5D COL4A4 P4HB CCDC85B USP54 FOXN4 MEST EPHX1 RNH1 PPP2R1A PEAR1 PFKL TECPR1 SMIM11 TRERF1 KMO SEC61A1 MZT2A LRRC45 CLPTM1 PIAS3 ERCC1 PEDS1 UBXN1 PSTPIP2 CDC25B SLC29A4 PCSK9 MIER2 HACL2 KIAA2013 IDH2 GAR1 VAV1 NUP155 NDUFAF3 MRPS28 PHAX GBA3 SORBS3 FOXF2 HMGN2 FN3K WDR1 CCDC50 NRAS XPNPEP1 ACOT2 GCDH PFDN2 LRRFIP1 MPHOSPH10 RPS15 ANPEP NMD3 ZFYVE1 CHCHD5 STX5 SLC4A1AP THEM6 PPP1R14B ZNF71 ZXDA PMCH CAPRIN1 TMEM9 ABHD14B NEIL1 PRKACA EHD2 SACK1B LARP7 RABEP2 CCNT2 PDPR SPAG5 CD81 TADA3 EDC4 ACAD11 POLE4 ARHGAP1 ERCC6L LUC7L ELP5 UPP1 UBE2V2 PITPNC1 ETFB COL6A1 MPDU1 OGFRL1 H1-2 FARSA RNF39 PPAN-P2RY11 ORC5 PML SLC16A3 ANXA6 ZNFX1 NDUFB2 ZNF787 SMN2 SOX9 UBE2V1 BTBD2 DNAAF8 FTH1 TAF1D MAPK1IP1L STAT6 DMPK SH3BP1 BUB3 LPCAT4 NDC1 PFN2 NEU1 CFTR H4C14 ACTG1 MYO1G EEF1D PFDN6 SZRD1 SPOUT1 SNX4 TRAF7 GPRASP3 OSBPL7 PRSS21 COL15A1 DCUN1D5 PAFAH1B3 TMEM106B MYL5 NDUFS6 MYBL2 PALS2 ZNF35 C1orf35 ADIPOR2 TNS1 C19orf33 HMGB1 CALHM2 PACS1 SIL1 HAUS7 PREB SRF SREBF2 ELOC FLYWCH1 TMEM54 BAG6 SEC11C NFKBIE SCARA3 IMPDH1 DSC2 TMUB1 PFAS MOK ENDOV CFDP1 SAMD10 ATXN7L2 TIPRL STXBP1 ELAPOR1 CPNE7 NASP PALM EXOC3L4 CRTC3 REX1BD FOXRED2 GADD45B ALPI SURF2 SLC4A5 SAP18 CRELD2 TLE2 UTP4 SERPINH1 CDIP1 NDUFAF2 SELENOK ANAPC7 ANAPC2 TIMM50 CDC34 PKP3 PRKAG1 MZT1 EMP2 MCM4 DDRGK1 ANXA8 RPL22L1 CNKSR3 LMNA EIF3C ZNF597 HGSNAT GNAS AP4B1 LAMA3 CCT5 PAM16 LEO1 LDHA MALSU1 HDGFL2 EFHD1 COL5A1 SNRPC DCAKD PHGDH HDAC3 GYS1 AAMP CLIC3 TCERG1 DDX27 NFATC3 HTATSF1 CELF2 MKRN1 GNG11 EPPK1 MBD1 BCL7B ELF3 TGIF1 GPATCH4 MAFK MUC1 TAF7 EIF2B5 MITD1 GTF2H1 EPS8L3 GAPDH EID2 IPO7 DOK4 RPRD1B SARNP RBFA USP3 COPS4 OSBP EGLN3 LIN37 AKR1C4 NMT1 MORF4L1 NT5C GAGE2A MARS1 CARS1 GNB1 GADD45GIP1 MTIF3 TBC1D10B CLN6 XRCC6 FXR2 PTGES3L CCDC174 CD83 KLC2 HYPK PPP1R16A ZNF48 TEDC1 C17orf67 HNRNPF ID3 ZFAND2B PDF CCNL1 ARSB ZFAND2A FLOT1 AKT1 YTHDF2 UBAC1 ALG3 USP46 KIAA0586 TMEM63B FAM216A TACC3 ELAVL1 EVA1C CCNI AP1B1 DTX4 POLR3C CAPZA2 TGFB1 DEMA1 KIF17 RIT1 ZBED3 NUF2 ANXA8L1 ZNF776 MNT FASTK KLF4 PDXDC1 SNRPG PLD3 RPL9 PFDN5 PSAP APP NIBAN2 SPAG7 SIDT2 UBE2E3 SLC4A2 NDRG1 TRMU NUP160 ALPG P3H4 CWC22 PCBP2 DHPS SELENOH H4C11 COPS5 FUBP3 OXSR1 TMT1B DNAAF5 CSDE1 NADSYN1 NPDC1 NAT9 KLHDC9 MTX1 PNPLA2 CCNA2 ATF3 PLIN3 APH1A PTK7 CEP131 GPS1 PIGS SERBP1 LOXL2 TFPI2 NSDHL CACHD1 BFAR HPD EIF2S2 ZSCAN29 SELENBP1 F11R UPF1 AIDA GYG1 CTXN1 VPS28 PRAF2 RAP1B TBL3 RGS5 MTFP1 TAS1R3 TPRG1L MAPK3 PPAT PDCD2 PSMC6 HAGHL UQCC3 ARRDC1 CNOT1 PET100 ESYT2 ARF1 MED27 NOC2L NOL7 HSPA8 VMO1 KIAA0930 WDR26 PUF60 NUCB2 DNAJB2 RAB8A SLC16A6 GPN2 TBCEL CDK2AP1 PIGT GRINA YWHAZ FKBP10 LSS MIIP CHST13 SLC35F5 PYCR1 CYB561D2 COL8A1 ISOC1 NSUN2 VPS26C TKT GPATCH2L IER3 UBE2I DBNDD1 UBE2D3 TP53INP2 NCLN USF1 PPAN SLC6A9 ETF1 EIF4H GNS TTC14 SURF4 MAD2L1BP PTBP1 TIGD3 CTBP2 NFIC SETD1B ALDOC RAB32 CUX1 RPL39L NOSTRIN SHARPIN MYL9 KCTD9 VWA5A TLCD1 FAM234B L3MBTL2 NOP58 RBM34 UBA1 MAMDC2 CFAP36 LOC102724428 PRELID3B KLF5 CYFIP1 ACTR10 ANKMY1 SLC1A5 CLCN7 SPTAN1 UTP25 CELSR2 LBR SLC12A5 NSUN5 SH3GL1 DYNC1H1 FLVCR2 ZBTB14 RMND5B PLSCR3 KIF2C SF3B4 CCDC6 NELFB ZNF23 EHBP1L1 NHERF2 SUCLA2 MID1IP1 GLP2R YJEFN3 LRFN4 EBI3 IL17RE HYAL2 ZC3H15 PLPPR2 NOC4L KIFC3 PAFAH2 SYVN1 GNAI3 PDGFRB HNRNPU NOC3L HPS6 NABP2 DOP1A SLC25A13 SCHIP1 PRR15 FECH PPT1 RCN3 CARHSP1 MRPS26 SDHD SC5D GNL2 GTF2F1 LOC102724560 LYPD3 PAIP1 PDRG1 SMN1 SEC62 GLE1 RBM22 CRKL ATP1B3 SYDE1 NECAP2 SLC25A29 TIMM8A HM13 TOMM20 PPP1R15A FAM114A1 WASF2 RBMX2 MRPL45 TLE5 WDR74 MED16 LMNB2 PRPS2 YEATS4 ENTPD2 RNF123 MFF QRICH1 VSIG10L2 IKBKG CCT2 PDIA6 RBM6 HEBP2 NUDT9 GSPT1 SHISA5 JOSD1 PKM UROD DAG1 TMEM60 CENPX ZYX PMF1-BGLAP LEPROT ZNF213 BLVRA CENPS COX16 FTO STT3B EBNA1BP2 SESN3 HFE ALPL MIA2 FUCA2 PHF12 SYNGR3 ZGPAT ZNF263

Column: 13578_2022_937_MOESM2_ESM.xlsx-Sheet1-gene_symbol
Caption: third-generation sequencing using Oxford Nanopore technology to detect RNA N6-methyladenosine modifications in endogenous transcripts [**2**]  Additional file 2. Table S2. Direct RNA-seq
Genes (1416): AP1B1 TMUB1 SLC29A4 UQCC2 MTFR1 SIDT2 OLFML2A CCDC50 ZDHHC7 PGGHG CAMKK1 NOP53 FAM234B DMPK ANKRD29 MYBL2 NOTCH3 NRM CDC25B SLC16A3 ACSS2 ARHGAP1 TMT1B SGK1 MLX GLMP CDK16 CCDC174 SERINC5 FAM216A TMEM106B PIEZO1 TRAF7 CDR2L TIMM21 ULK1 MGAT5 RBM18 REPIN1 RASSF1 SUPV3L1 MYO1E RABEP1 TRIR PRKAG1 IER5L NOC4L PEDS1 SLC41A2 CLIC3 PNPLA2 SRSF1 NCAPD3 PEAR1 GKAP1 PPIL1 MRPL49 MZT2A SUPT5H KPNA1 GXYLT2 AKT1S1 RAB26 COG7 TP53INP2 RSRP1 LRRK1 PAFAH1B3 NBDY NDC80 THRB MEST PABPC4 LLGL1 F11R SRFBP1 RABIF CCT2 HNRNPU PMPCA PSAP CHTF8 TMEM63B ADGRE2 CDC34 CHCHD5 EEF1D KIF16B PLK1 DNAAF5 TAF1D SLC17A9 FBXL6 LRFN3 SLC9A1 DIRAS1 RAB27B PLPPR2 RPS14 TMEM120B XRCC6 SNRPG CORO7-PAM16 USP46 YEATS4 C1QTNF6 NASP SUMO1 LIN37 GRSF1 EIF4A2 ATXN2 AK2 POLA2 EIF2S2 DNM2 RMI2 MTIF3 MCM4 CRELD2 FUS TGIF2-RAB5IF TIGD3 UPF3B BLVRA COL4A4 CFL1 ATXN7L1 PTGES3L COL5A1 ERCC1 TGFB1I1 KIAA0930 ORC5 PHF12 ST13 ZNFX1 KLC2 MKRN1 ZSWIM3 FBXW9 NDRG1 CTXN1 MAP1A RPUSD3 TSKU EIF4A1 USP39 SPAG7 FLVCR2 SMN2 FBLN1 EIF2B5 CRB1 KIF20A OLFM2 IER3 KDM6A PHAX DTX4 ZFAND2B SCAMP4 ARSB RPLP0 CPNE7 ELOC OSBPL10 ZNF787 ALKBH8 COQ2 MIA2 PLEC RTL8C ABCB6 CDKN1C SPTAN1 RBFA HUWE1 MCTS2 CAPN1 FRG1 MOK TLE2 GTF3C1 TMEM161A NCKAP5L USP3 UQCR10 SHISA5 TBCEL CELF2 FNDC10 ACTN4 MED27 RAP1B CDC42 MRGBP ZNF181 EPPK1 PTGES3L-AARSD1 UGGT2 HYOU1 MANEAL PCBP2 FOXRED2 S100A13 SORBS3 TIMP2 WDR26 DLGAP4 ADIPOR2 STXBP1 NONO KLF4 CDCA4 ATXN7L2 LRFN4 H4C15 PRAG1 ACO2 IL2RG GTF2F1 FANCE LDLRAD2 AKT1 GCDH ZNF263 SLC1A5 PDPR GTPBP4 LYPD3 RBM17 SURF4 COPS4 GPS1 UQCC3 PFKL ELP5 CRTC3 NUDT19 PDCD5 TXNDC15 TXNL4A NUF2 TPRG1L ZNF385A SHISA3 DHTKD1 PPT1 NOC3L GNAS PTGS1 CLIC2 MID1IP1 SHMT1 ZYX TMCO1 CREBRF LONP1 ZNF71 BRMS1 EHD2 ELAPOR1 SLC4A5 EPS8L3 RNF40 PSTK AURKAIP1 XPNPEP1 CDC42EP2 SLC2A1 LTBP4 LYAR FXR2 DDX27 PXDC1 PFDN5 SHC1 MTFP1 PREB UBA1 EIF5A F8A1 KPNA2 ZNF658 RHBDL1 RRN3 SLC35F5 VPS52 IRF1 LRP1 COPS5 TBL3 GPC1 PET100 CCDC85B COMMD4 UTP14A CRAT SZRD1 GDI1 MAD2L1BP ADAMTS15 PSMC3IP ZNF302 PLSCR3 CIDEC STT3B RPS25 PITPNC1 POM121 MRPS28 LGR4 SEC13 CALU GSTM4 PCSK9 HACL2 WDR59 MRPL23 MFN2 ANXA8 ZGPAT NFKB2 AKIP1 MYADM RAB20 CDCA3 ORAI1 XPO6 MYO1G CCN5 EGLN3 ZSCAN29 RCN3 FDX2 BTBD2 PRRC2B DAP3 GYG1 EHBP1L1 ACTMAP VWA5A EPHA2 FAM91A1 MRPL33 KCTD9 PHKG2 H3C2 RAB8A KLHDC9 GET4 EFHD1 DNTTIP2 SOX9 POLR2D SNRPC CARS1 MYO1C SLC67A1 SELENBP1 REX1BD GSPT1 MFF KIF18B RRP7A IFRD2 NPHP4 PTMS MED14 NUDT9 MRPL9 ZBED8 PEF1 PDF MORF4L1 SLC25A29 TOMM20 RNH1 FMC1 ARRDC1 SLCO3A1 NSDHL ZDHHC11 GPRASP3 WASF2 PTPN23 SLC39A1 SH3GL1 SH2D3C SETD1B ATP2A2 RNPS1 VAV1 RTN2 ANPEP MYC PACSIN3 CTBP2 MVD FLNA INF2 NTHL1 SECISBP2 CYB561D2 MBD1 PTPN21 EIF3C NME4 CDIP1 NHERF2 TRPC4AP BFAR DCUN1D5 SCARA3 SIK1 TTYH3 RABEP2 UBE2I GAGE12C VPS33B VMO1 PAICS PSMD2 UTP25 EBPL UBE2E3 ANKRD13B PIK3R2 MICALL2 EXOSC2 NEU1 HPS6 PSMC3 EID2 MAGOH RGS5 RBMX2 CD81 ETFB ZBTB14 RAB5B YJEFN3 ACADSB AP2B1 GLE1 SYNGR3 SELENOH FLOT2 PA2G4 FLOT1 NOP56 ABHD14B CXCR5 TBXA2R CLCN7 MUL1 NDUFS7 MAMDC2 NMD3 ZFP36L2 PHLDA2 TBC1D10B AKT2 ACAD11 EBNA1BP2 PKP3 LAMA3 GPN3 NOP58 RRS1 PIGT MRPL54 CCNL1 PIGS MAFK TPM4 NAPA P3H4 ABHD17A PAM16 SF3B4 MPDU1 TRIM27 PPAN-P2RY11 DCAKD RFX5 MNT UBE2V1 SERTAD1 PTK7 FUBP3 YWHAZ ANXA6 RPS3 TMSB10 POMGNT1 CDK18 LMNA CSDE1 AKAP12 CRKL PPP1R14B WDFY2 ANGEL1 NCLN ZNF622 ZNF358 ZNF44 MED16 HMOX2 ADAMTSL4 RPS6KA4 CCNI LDHB CHLSN WDR5 SAE1 MAPK1IP1L NACC1 PRDM5 SIRT6 SELENOK CDKN1A ANAPC11 ALDH18A1 HSPG2 MYL9 ATP5ME BCKDK CCT5 MTX1 APMAP PORCN ACTR1B QRICH1 SIL1 ZNF48 CDK5RAP3 SLC33A2 FDPS UBR7 CTSD ACOT2 CUL4A CD9 SCO2 PSMG3 ALPG GEMIN4 CMSS1 TEAD4 SENP3 GLP2R CFAP36 HEBP2 HSP90AB1 TXNDC5 STAT3 ATXN7L3B GTF2H1 WDR4 GALE NABP2 MAPK4 SNRK THEM6 IKBKG CKAP4 GNG11 FOXK1 NSUN2 TIPRL EFHD2 MED25 BAHD1 IGBP1 NFATC3 SELENON STK36 KDM7A LRIG1 ENTPD2 ANO7 PDRG1 ZSWIM4 COL1A1 COPS7A SEC11C HPDL GAGE2A TMEM54 AGTRAP HM13 PGM1 DYNC1H1 NFIC ID3 JOSD1 CARHSP1 RWDD2B HDLBP MPHOSPH10 DUSP14 SMN1 GIN1 INAFM1 ENSA ZNF597 IRF2BP1 FIP1L1 PIP5K1A MCM5 ABHD5 OSGEP FARSA SLC3A2 PDHB NSMCE4A PYCR1 NDUFV1 SCO1 YJU2 SAMD1 SHARPIN SAR1A PSMD13 VCF1 APP CELSR2 TIMM8B RAB32 ZNF35 ZBED3 DCTN5 LARP7 TAPBP GBA3 MRPS9 OSBP VCP SPNS1 GADD45A PCCA NCSTN LDOC1 IK UBE2H CMPK1 CARD19 CLEC2B UTP4 PITRM1 FAM114A1 MUC3A HFE RPL35 AP3S2 PTOV1 CTNND1 RPL39L ANKRD13D CCDC88B KIF2C CNKSR3 SRP72 TONSL PKN1 HSPA8 BCL2L1 CYFIP1 CLIP2 NINJ2 EBI3 SLC16A6 ARGLU1 P4HB TSSC4 GUK1 GRINA RPL24 NOTCH2NLA IPO7 PAIP1 RHPN2 PRELID3B SERPINB1 SLC61A1 CCDC120 CDK2AP1 KIFC3 TKT DNAJB2 CNN2 TPM2 PIR SRXN1 RRP1 WDR74 ZNF260 B4GALT4 HYAL2 GNPAT RPS20 KIF17 CHST2 IFT27 FAM193A NUP155 WBP2 LRRC26 NDUFAF3 TMEM234 CNFN ABCE1 LMO1 LPAR5 VHL GSTM1 TOM1L1 HMGN2 HCN2 TNFAIP1 CFDP1 ZDHHC9 TLCD1 ANK3 KIAA2013 BUB3 NDUFS6 TMEM60 HNRNPC HAUS7 EIF5AL1 TIMM8A NFKBID SSB EPHX1 AJM1 MRPS26 RBM22 MRPL58 MAN1A1 ATP1B3 DVL1 SC5D AARSD1 URGCP-MRPS24 ZFAND2A POLR2F CNTFR PPAT PSTPIP2 FOXN1 SOCS2 NOL7 ZFYVE1 ZNF213 FPGS PIP5K1C H2BC5 NKAP DEF8 PAK4 MSLN MYL5 NSF GALNT1 TBC1D2 CUX1 NOL12 FAM50A DPH7 METTL26 HNRNPH3 RNF126 ITPK1 STX5 LEPROT PACS1 MBD6 BUB1 GADD45B PALM IRF2BP2 GAGE12H CCDC71 VTA1 CTDSP2 KDM6B G6PD CEP131 HDGFL2 COX16 TEDC1 PDCD2 USF1 UHRF1 LDHA MAIP1 TACC3 ITGA5 OFD1 PFN2 GYS1 ACY1 UVSSA AP4B1 KPNA3 TMEM9 RTN4RL2 TCF25 DDX28 SLC25A39 NFKBIE C19orf33 COL6A1 CDC42EP4 ELOVL5 RRAS HACD2 HECTD3 CWC22 C19orf53 HYPK CD164 UPF1 SRF ZBTB1 SDHD TAP1 SREBF2 METRN GPS2 SLC25A13 GPN2 DNAAF8 PAF1 UBE2N LBR ATP1A1 EVA1C RBM6 TRMT61A MPV17L2 UPP1 PPP4R3A GALK1 TECPR1 NOMO3 STX10 P3H2 OGFRL1 UBE2D3 DRAP1 FANCG ISOC2 PDIA6 ELK1 SULT1A1 COQ9 CCNT2 NUP188 CASP4 CLN6 PMF1-BGLAP PAPSS1 JAK3 VPS26B TXN2 KIF22 ANAPC2 SPA17 ALPP ARAF PKM LEO1 GLB1 FKBP10 HMGB1 ZNF688 ZNF503 NUCB1 SNRPD2 SIAH2 PLD3 ISOC1 RBM34 HAGHL TAS1R3 AGO1 KMO PSMC6 GALNS PXN TGIF1 PPP2R5A FECH TNPO1 AAMP ANKHD1-EIF4EBP3 KCTD5 RPL9 DDIT3 ZSWIM8 SLC18A2 SLC4A1AP FTH1 CAPN2 CWC15 YWHAG PRCC RPL36AL FHL1 GADD45GIP1 NDUFAF8 MAP4K2 PWP2 H1-2 PRR15 PRAF2 CHST13 RAB11B CACHD1 L3MBTL2 SAP30BP PCIF1 KLF5 OLR1 SUCLA2 CAPRIN1 NOSTRIN RMND5B SOX13 ELF3 ZNF211 NOTUM SHMT2 PNN GNS ANAPC1 ACTG1 ARF1 GAGE12F CBX5 HGSNAT CLSTN1 PRPS2 TLE5 WIPI2 NUP160 DDRGK1 PFAS MAN1B1 EME2 ZC3H15 TMEM205 CAPZA2 LMNB2 CD2BP2 VSIG10L2 ATF4 SNF8 SMIM11 KIF26A ATG3 HEBP1 LRRC1 ZMPSTE24 TYW5 SLPI OSBPL7 PRRC2A SARNP NT5C PDGFRB PCBD2 E4F1 AGPAT1 DOK4 INPP5D CARD10 FLYWCH1 GRK2 ZC3H8 LGALS3BP NUCB2 RRP12 GBF1 RARS2 JUP ELAVL1 IDH2 PIERCE1 HNRNPA0 TOR4A GANAB FASN VPS35 PPAN MTRES1 CEACAM7 TFPI2 AURKB GTF3C5 GNAI3 SERBP1 GAPDH MPP3 BFSP1 ZNF84 TAX1BP1 PSMB7 PIGQ SLC6A6 APLP2 SPAG5 MYOF HPD ZNF823 BHLHE40 NRAS ERCC6L NOC2L ANXA11 KIAA1586 UQCRC2 FADS1 ESYT2 TMPRSS9 PPP1R21 SEC62 ITM2B ESS2 COQ4 NOMO2 RNF123 UNC13D CENPS ENDOV GLUL RPS19 NMT1 CD83 NECAP2 PTGR1 MAOB KIN ERI3 SUSD2 PDXDC1 ATL3 POLR3C MAPKAPK2 SNX4 BZW2 CFTR MGRN1 H4C11 GALNT2 CSTF1 THG1L TRIM5 ACTA2 SAC3D1 BAG6 LSS ANXA8L1 TNS1 ALG3 PML FGFRL1 HNRNPF BCR C1orf35 TIMM10 SYDE1 B4GALT5 DSC2 UBD DDA1 GNB1 PIAS3 NUDT5 ZNF207 EFTUD2 FOXC1 GSK3A MYL6 C11orf98 GID4 NDUFB10 YTHDF1 RUSF1 NADSYN1 ALDH3A1 LOXL2 SLC41A3 TTC32 RAN TRMU CCT7 GPATCH4 CLPTM1 MZT2B MLXIPL HTATSF1 GRAMD4 MRPL1 BAG1 SMYD5 POR PLIN3 PPP1R15A SERPINE2 NDUFB2 CDK9 MRPL45 CIRSR RNF39 KLF10 RIT1 NXPH4 XBP1 LIMD1 PRSS21 ATXN2L EIF3B WDR1 APH1A SAMD10 COL8A1 LRRC45 ALDOC CSNK1G2 SDC1 RHOF SH2D6 DYSF HDAC3 AHNAK2 FOS EWSR1 ZXDA C6orf136 DPY19L3 SPON2 STARD7 H4C14 PLK2 PDLIM2 MTHFD2 RPRD1B ETF1 IL17RE LPCAT4 CPED1 PWWP2B AGRN VPS26C RPS19BP1 MAPK3 COPRS ZFP36L1 CFAP298 ABL1 ANAPC7 QSOX1 GSTA4 DOP1A USP9X WBP1 CHCHD7 C17orf67 ZNF776 SEC61A1 MZT1 CHAF1B DNASE2 KRABD5 PAXX FAM234A COPS9 EIF3CL TRERF1 MFAP2 SLITRK5 FN3K ZNF23 SCHIP1 NDUFAF2 WASHC1 TMEM179B USP54 GDPD5 SOD2 UBAC1 RPL36A-HNRNPH2 PUF60 NDC1 FADS3 MND1 AKR1C4 FIS1 LRRFIP1 COL15A1 AIDA CALHM2 CDKAL1 NAT9 HTR7 RNF113A POLE4 TMEM143 SGMS2 CNOT3 MAP1S HSPE1 NEURL2 RPS15 NUPR1 PINX1 PPP1R12C EIF4H DNTTIP1 S100A10 IMPDH1 ALYREF CDPF1 STAT6 MALSU1 PTBP1 SORD GSK3B MIER2 LRP3 ZNF580 SLC4A2 HSPA4 SPAG16 INPPL1 RAB3A RPL7 BCL7B GALM HPRT1 TRIP12 NPR1 ACTR10 NIBAN2 SH3BGRL CENPX FOXM1 PLA2G6 TSC22D4 PKN3 SLC9A3 SYVN1 ANKMY1 CSNK2B PPP2R1A YTHDF2 SURF2 PMCH USE1 EPN1 UBXN1 PFDN2 ASPHD1 TRIM47 TRIM52 NKD2 RCN2 DHPS SF3A2 SEC14L2 TOX3 PPP1R16A GPATCH2L WDR13 ALPI SLC2A4RG RRM2 EDC4 C3orf38 TCERG1 NBR1 RPL22L1 PRKACA CSPP1 CCDC92 HOMER3 TGFB1 RAB7A DBNL TAF7 LIX1L FTO ATF3 CLIC1 SESN3 CCDC6 NEIL1 NEDD8 F8A3 PAPLN ELMOD3 TOMM6 KIAA0586 FOXF2 SLC6A9 UBE2V2 MUC1 ZKSCAN4 FOXN4 CLU UBIAD1 THOC1 NR4A1 TIMM50 ATP13A2 DEMA1 ALPL CCNA2 SPSB3 CUEDC2 RAB1B SLC38A10 ALDH16A1 SLC27A4 PLD2 NPDC1 SLC10A3 RFC3 AGBL5 APEX2 CNOT1 GAR1 NUCLEOLIN TADA3 FUCA2 FASTK FIBP SERPINH1 NMNAT3 MIIP SNRNP200 PLEKHA2 CASC3 SEMA4B PTPN6 CRABP2 H2AZ2 XRCC5 RAC3 CS DNAJC2 TUBB IP6K1 ARL8A NREP ENG DBNDD1 OXSR1 SGTB SLC12A5 LGR6 MPZL1 VPS28 MRPS23 POLR2J3 CETN3 NELFB ISG15 NSUN5 MCC YRDC UROD DAG1 LUC7L3 MITD1 GRAMD2B CHORDC1 SH3BP1 DNAJC7 ZFP82 ITGA2 OPHN1 USP2 GFM1 PAK1IP1 ADGRE5 TTC14 RP9 LUC7L FAM89B EMP2 SACK1B SPOUT1 TPP1 PAFAH2 GNL2 QTRT1 SMAD3 EXOC3L4 PFDN6 MTURN SLX1A FBLN2 SDSL SAP18 TULP3 PHGDH GTF3C2 NOP16 CCND3
